Paper: PMC11458596
Source: Rummagene, which extracts columns of genes from supplementary tables. Genes are given as human symbols even where the study used another organism, and not in the table's order.

Column: 41598_2024_75123_MOESM1_ESM.docx-5-ID; 41598_2024_75123_MOESM1_ESM.docx-6-Function; 41598_2024_75123_MOESM1_ESM.docx-10-ID
Genes (10): ATP5PF, F10, F11, F12, F2, F3, F5, F7, F8, F9
